Paper: PMC4188600
Gene lists read by software from the paper's tables and supplementary files (Rummagene). Names were converted to human gene symbols, whatever the organism studied; row order is not kept.

Column: pone.0109897.s001.docx-0-Patients
Caption: of these changes. Additionally, several reported and unreported variations were observed in intronic regions (**Table S1**)  Intronic variations in GNAI loci.(DOCX)  Click here for additional data file
Genes (29): ATP5PF, F10, F11, F12, F2, F3, F5, F7, F8, F9, FAU, HTR1E, PSMD1, RPS13, RPS15, RPS16, RPS17, RPS18, RPS19, RPS20, RPS21, RPS23, RPS24, RPS25, RPS26, RPS27, RPS28, RPS29, RPS5
